Source: Rummagene, which extracts columns of genes from supplementary tables. Genes are given as human symbols even where the study used another organism, and not in the table's order.

Genes (2012): A2ML1, AANAT, AASDH, ABCA1, ABCA10, ABCA12, ABCA13, ABCA4, ABCA7, ABCB11, ABCB4, ABCC6, ABHD16A, ABHD17B, ABI3BP, ABL1, ABR, ABTB3, ACACA, ACER1, ACHE, ACIN1, ACOT6, ACOT7, ACOX2, ACP1, ACSM5, ACTR6, ACVR2A, ADAM12, ADAM29, ADAMTS14, ADAMTS15, ADAMTS16, ADAMTSL1, ADAMTSL2, ADAMTSL4, ADAP1, ADCY10, ADCY6, ADCY7, ADGRD1, ADGRG6, ADGRV1, ADIPOR2, ADNP, ADRA2C, AFAP1L2, AFDN, AFF2, AFM, AFP, AGAP3, AGBL2, AGRN, AHDC1, AHRR, AJAP1, ALAS2, ALDH3A1, ALDH3B1, ALK, ALMS1, ALOX12B, ALPP, AMER1, AMH, AMIGO3, AMOT, AMOTL2, AMPD2, AMZ1, ANAPC5, ANGPT2, ANGPTL8, ANK3, ANKAR, ANKEF1, ANKHD1-EIF4EBP3, ANKLE1, ANKRD11, ANKRD23, ANKRD29, ANKRD33B, ANKRD45, ANKRD50, ANKRD6, ANKRD65, ANKZF1, ANXA3, AP1G2, AP3B1, APAF1, APCDD1L, APCS, API5, APLP1, APOBEC1, APOBEC2, APOBR, APOL4, APOLD1, APPL1, AQP7, ARFGAP2, ARFGAP3, ARHGAP17, ARHGAP21, ARHGAP28, ARHGAP30, ARHGAP32, ARHGAP45, ARHGEF12, ARHGEF15, ARHGEF40, ARHGEF7, ARID2, ARID4B, ARID5B, ARIH2, ARMC9, ARMH1, ARMH4, ARNT, ARPC1B, ARRB2, ARSA, ASNSD1, ASPH, ASTE1, ASTN1, ASTN2, ASXL3, ATAD3B, ATF6B, ATG14, ATG4D, ATG9A, ATN1, ATP13A2, ATP13A3, ATP13A5, ATP1B2, ATP2A1, ATP7B, ATP9B, ATPAF1, ATRNL1, ATXN1, ATXN2L, AUH, AUP1, AURKA, AURKAIP1, AVPR2, AXL, BAAT, BAHCC1, BANK1, BAX, BBS2, BCAP29, BCAR1, BCL11A, BCL3, BCL7C, BCL9, BCL9L, BCOR, BEAN1, BHLHE41, BICD2, BICRA, BIRC6, BLOC1S3, BLTP1, BLTP3A, BMPR2, BMS1, BNC2, BNIP1, BNIP2, BOD1L1, BOLL, BPIFB6, BRD4, BRINP1, BSG, BTAF1, BTBD8, BTBD9, BTN2A1, BTN2A2, BTNL9, BUD23, C11orf16, C14orf39, C16orf46, C19orf44, C1QA, C1QC, C1QTNF6, C1QTNF8, C1S, C1orf159, C1orf216, C2CD2L, C2CD4B, C3, C4B_2, C6orf89, C7orf57, C8orf34, CACNA1A, CACNA1B, CACNA1E, CACNA1I, CACNA2D4, CACNB4, CALCRL, CALD1, CAMSAP1, CAMSAP2, CAPN13, CARNS1, CASD1, CASKIN2, CASP2, CASP5, CASP6, CAT, CATSPERE, CBARP, CCBE1, CCDC106, CCDC154, CCDC169, CCDC180, CCDC181, CCDC28A, CCDC51, CCDC63, CCDC69, CCDC80, CCDC85C, CCDC86, CCDC88C, CCDC92, CCDC9B, CCL25, CCN4, CCNA1, CCNB1IP1, CCNDBP1, CCNF, CCSER2, CCT7, CCZ1B, CD300C, CD320, CD3G, CD40, CD70, CD79A, CD93, CDC25B, CDC42BPA, CDC42BPG, CDC42EP4, CDCA7L, CDH10, CDH12, CDH16, CDH20, CDH3, CDH7, CDH8, CDK13, CDR2, CDT1, CEACAM20, CELSR1, CELSR2, CELSR3, CEMIP, CEMIP2, CENPF, CEP126, CEP131, CEP295, CEP350, CEP41, CEP72, CES2, CETP, CFAP251, CFAP410, CFAP44, CFAP47, CFAP53, CFAP65, CFAP74, CFAP90, CFI, CFTR, CHAC2, CHD1, CHD1L, CHD6, CHD8, CHERP, CHI3L2, CHMP2A, CHRD, CHRM1, CHRNA1, CHRNA10, CHRNA4, CHRNB2, CHST15, CHST3, CHST5, CIB4, CIC, CIMAP1D, CIMIP2A, CIMIP2C, CIMIP5, CIROZ, CKAP4, CKAP5, CLASP1, CLASRP, CLCNKA, CLEC2L, CLIC6, CLIP1, CLMP, CLN3, CLTB, CLTC, CLUH, CLVS2, CMTM5, CMYA5, CNGA4, CNIH1, CNN1, CNN2, CNTF, CNTLN, CNTN3, CNTNAP1, CNTNAP5, CNTROB, COG6, COL11A1, COL12A1, COL14A1, COL15A1, COL18A1, COL4A1, COL4A3, COL4A5, COL6A1, COL6A2, COL6A5, COL6A6, COL7A1, COL9A2, COLGALT1, COMTD1, COPS2, COPS9, CORO2A, CORO2B, COX6B1, CP, CPB1, CPED1, CPLANE1, CPNE3, CPS1, CPSF7, CPXM1, CPXM2, CR1, CRB2, CRCT1, CREBBP, CRIM1, CRIPT, CRMP1, CRTAC1, CRYBG2, CRYGC, CSDE1, CSMD1, CST9L, CSTA, CSTPP1, CTBS, CTNNB1, CTNND2, CTSC, CTSV, CTTN, CTTNBP2NL, CTU1, CUBN, CUL3, CUL7, CUL9, CUX1, CXCR3, CXorf58, CYB561A3, CYB5R3, CYBB, CYFIP1, CYP20A1, CYP2A7, CYP3A43, CYP4F11, CYP4F12, CYP4F3, DAB1, DAB2IP, DACT1, DAG1, DCAF4L1, DCBLD2, DCC, DCHS1, DCHS2, DCLRE1C, DDHD1, DDOST, DDX24, DDX25, DDX27, DDX31, DDX39B, DDX5, DDX52, DDX55, DDX59, DECR2, DENND11, DENND2D, DEPDC1, DGCR2, DGKD, DGKZ, DHRS7B, DHTKD1, DHX16, DHX30, DHX9, DIDO1, DIP2B, DIP2C, DIXDC1, DKK4, DLAT, DLC1, DLG2, DLG5, DLGAP4, DMAC2, DMRT2, DMXL2, DNAAF1, DNAAF2, DNAH10, DNAH11, DNAH17, DNAH3, DNAH7, DNAH9, DNAI1, DNAI3, DNAJB13, DNHD1, DNM1L, DNMBP, DNMT1, DNMT3B, DOCK3, DOCK4, DOCK7, DOP1B, DPAGT1, DPP6, DPY19L3, DPYS, DPYSL5, DRD4, DROSHA, DSC1, DTHD1, DTWD2, DTX4, DUOXA2, DUSP16, DYNC1I2, DYNC2LI1, DYSF, DZIP1, DZIP1L, E4F1, EBPL, ECPAS, ECT2, EDA2R, EDARADD, EDEM1, EDEM2, EFCAB13, EFCAB5, EFEMP1, EFHC1, EFNB3, EGFL7, EGFLAM, EHMT1, EIF3C, EIF3M, EIF4G2, EIF4G3, ELAPOR2, ELFN1, ELMO2, ELP3, EMC3, EMC4, EME1, EMILIN1, EML6, EMSY, ENDOV, ENPP5, ENTHD1, ENTPD5, EP300, EPHA2, EPHA5, EPHA6, EPHA7, EPN2, EPPK1, ERBIN, ERC2, ERCC6L2, ERICH3, ERN1, ERP29, ERRFI1, ESPN, ESRP1, ESRRB, ESYT2, ETNK2, EVC2, EVI5L, EXPH5, EYS, EZH2, EZR, FAF2, FAIM, FAM111B, FAM117B, FAM120B, FAM124B, FAM149A, FAM149B1, FAM171B, FAM181B, FAM186A, FAM193A, FAM228B, FAM229A, FANCA, FANCM, FARP1, FASN, FBF1, FBH1, FBLIM1, FBLN2, FBLN5, FBN1, FBXL19, FBXL6, FBXO11, FBXO3, FBXW5, FCAMR, FCGBP, FCHO1, FDXR, FEM1A, FETUB, FGD4, FGD5, FGF22, FGFBP1, FGFRL1, FIGNL1, FILIP1, FIRRM, FIS1, FITM1, FLG, FLI1, FLVCR1, FMN2, FMNL3, FMO1, FNBP4, FNDC4, FNDC5, FNDC8, FOXG1, FOXN2, FOXN3, FOXRED1, FOXRED2, FRAS1, FREM2, FRMD6, FRMPD2, FRS2, FRY, FRYL, FSCB, FSIP2, FTCD, FUBP3, FURIN, FXYD7, FYCO1, G6PD, GABBR1, GABRA6, GABRG1, GABRG3, GABRR3, GADD45A, GALNT8, GALR3, GART, GAS2L1, GAS6, GBP1, GCC1, GCFC2, GCNT4, GDAP2, GDF6, GDPD5, GEMIN4, GFM1, GFPT1, GIMAP1-GIMAP5, GIMD1, GJC2, GK2, GLI1, GLI2, GLI3, GLIPR1L2, GLIS1, GLIS2, GLIS3, GLYCTK, GMPPB, GMPR2, GNAZ, GNPTG, GNRHR, GOLGA4, GOLGA8B, GPALPP1, GPC6, GPNMB, GPR157, GPR161, GPR162, GPR33, GPR88, GPRC6A, GPX6, GRAMD4, GREB1L, GRIA4, GRIK2, GRIK4, GRIPAP1, GRK4, GRK5, GRK7, GRM6, GRM7, GSE1, GSN, GSTM3, GSTT2, GTF2H1, GTF2H2C, GTF2IRD1, GTF3C1, GTSE1, GUF1, GYS2, H1-8, H2AC25, H3-5, HACE1, HACL2, HAO2, HBS1L, HCFC1, HCLS1, HCN4, HDAC4, HDGFL1, HDGFL2, HDHD5, HECTD4, HECW1, HELB, HERC2, HERC5, HEXIM2, HHIPL1, HIC1, HK1, HLA-DQB1, HMCN1, HMCN2, HMGCS2, HMGXB4, HNF1B, HNRNPL, HOMER1, HOMEZ, HOXA7, HOXC10, HPS4, HPSE2, HPX, HRNR, HSD17B13, HSD3B2, HSPG2, HTATIP2, HTR1F, HTR3A, HTR3C, HTR5A, HTRA2, HTRA3, HTRA4, HUWE1, HYDIN, IARS1, ICAM1, ICAM4, IDH2, IDUA, IFI6, IFIT2, IFIT3, IFT122, IFT140, IFT22, IFT43, IGDCC4, IGF2BP1, IGFALS, IGFBP4, IGFLR1, IGLON5, IGSF9, IKBKB, IKZF1, IL16, IL17RA, IL2RG, IL36B, IL4R, IL6ST, ILDR1, IMPG1, IMPG2, INHBC, INHBE, INO80B, INO80C, INO80E, INPP4A, INPP5A, INPP5F, INSR, INTS5, INTU, IPO4, IQCC, IQSEC1, IQSEC3, IRAG1, IRAK2, IREB2, IRS2, IRX4, IRX5, ISCU, ITGA2B, ITGA5, ITGA6, ITGAM, ITGAV, ITGB2, ITGB3, ITGB5, ITGB8, ITGBL1, ITIH1, ITPR2, ITPR3, ITPRID1, ITPRIP, JAK2, JAKMIP1, JAM3, JMY, JPH3, JPH4, KAT2A, KAT6A, KAZN, KBTBD8, KCNA1, KCNA2, KCNA3, KCNC1, KCND2, KCNF1, KCNH2, KCNH3, KCNIP3, KCNK12, KCNK16, KCNK7, KCNK9, KCNS1, KCP, KCTD15, KCTD9, KDF1, KDM6B, KHDRBS1, KIAA0586, KIAA0753, KIAA0930, KIAA1143, KIAA1217, KIAA1549, KIF1A, KIF1C, KIF21A, KIF21B, KIF22, KIF24, KIF26A, KIF26B, KIF27, KIF4B, KIF7, KIR2DL1, KIR2DL3, KIRREL2, KLB, KLF17, KLF3, KLHL14, KLHL26, KLHL27, KLHL29, KLHL30, KLHL42, KLK9, KMT2A, KMT2B, KMT2C, KMT2D, KMT5C, KNOP1, KRT13, KRT18, KRT35, KRT39, KRT40, KRT6B, KRT7, KRT80, KRT82, KRT86, KRT9, KRTAP1-1, KRTAP1-3, KRTAP19-3, KRTAP4-11, KRTAP4-9, KYAT3, L3MBTL1, LAMA1, LAMA3, LAMC3, LARP1, LARP4B, LAT, LBR, LBX1, LCE2C, LCMT2, LCN6, LCORL, LCT, LCTL, LDHC, LDHD, LDLRAP1, LGI4, LGSN, LHFPL2, LHFPL4, LHX1, LHX8, LIG3, LIG4, LILRA1, LILRB1, LILRB2, LIMK2, LIPE, LMAN1L, LMOD3, LNPEP, LONP2, LPO, LRIG1, LRP1, LRP1B, LRP2, LRRC14B, LRRC15, LRRC18, LRRC43, LRRC59, LRRC66, LRRC7, LRRC8E, LRRTM3, LRTM3, LTBP2, LTF, LTN1, LVRN, LY6D, LYLDT1, LYPD2, LYST, LYZL6, LZTS3, MACIR, MADD, MAGEA3, MAGEC1, MAGI1, MAMDC4, MAN2A2, MAP1B, MAP2, MAP2K1, MAP2K2, MAP2K3, MAP3K11, MAP3K2, MAP3K4, MAP3K5, MAP3K6, MAP4, MAP4K3, MAP4K4, MAP7D1, MAPT, MASP1, MAST2, MAU2, MAZ, MBD6, MCF2L, MCM3AP, MDN1, MEGF11, MEI1, MELTF, MET, METRNL, MEX3A, MFHAS1, MFN1, MFRP, MFSD12, MFSD2B, MGA, MGAM, MGAT1, MGAT3, MGAT4B, MGAT4D, MGAT5B, MGST3, MIA2, MICAL2, MICALL2, MIDEAS, MINAR1, MINPP1, MIP, MKI67, MKLN1, MKRN2OS, MLH1, MLH3, MMEL1, MMRN2, MMS22L, MOCS1, MOV10, MOV10L1, MPDZ, MPHOSPH10, MPIG6B, MRC2, MROH1, MROH7, MRPL38, MRPL44, MRPS18A, MRPS23, MRTFA, MS4A8, MSH3, MSTN, MSX2, MTCL1, MTMR10, MTNAP1, MTSS2, MTUS1, MUC12, MUC15, MUC16, MUC20, MUC3A, MUC5AC, MUC6, MVB12A, MVK, MXD3, MXRA5, MYBL1, MYBPC2, MYBPC3, MYCBP2, MYCL, MYF5, MYH14, MYH9, MYL1, MYO10, MYO15A, MYO16, MYO18B, MYO7A, MYOF, MYOM3, MYOZ2, MYPN, MYRF, MYT1L, MZF1, N4BP2, NAB2, NACAD, NACC2, NADK, NALCN, NALF1, NAV2, NCAM2, NCKAP1L, NCKAP5L, NCOR2, NDP, NDUFAB1, NDUFAF7, NDUFS1, NEB, NELL1, NELL2, NEMP1, NEU4, NEURL1, NEURL1B, NFATC1, NFIA, NFIB, NFIL3, NHLH1, NHS, NHSL1, NID2, NIN, NIPA2, NISCH, NKAPL, NKTR, NKX2-4, NLK, NLN, NLRP1, NLRP11, NLRP9, NME4, NNT, NOC2L, NOL4L, NOLC1, NOP53, NOS1, NOS3, NOTCH1, NOXO1, NPAS1, NPAS2, NPAS4, NPC1L1, NPEPL1, NPFFR1, NPFFR2, NPHP1, NPHS1, NPHS2, NPR3, NR2C1, NR2F2, NR6A1, NRIP1, NRK, NRN1L, NRXN2, NRXN3, NSUN2, NSUN5, NUCB2, NUDT7, NUMA1, NUP188, NUP93, NXPE3, NYAP1, NYNRIN, OAS1, OBSCN, OBSL1, OCM2, ODAD2, OFD1, OGA, OIT3, OLAH, OLIG1, OLIG2, ONECUT2, OPLAH, OR10G9, OR11L1, OR13C8, OR13J1, OR1D5, OR2AG1, OR2AT4, OR2B11, OR2H1, OR2M5, OR3A3, OR4D11, OR4M1, OR51E2, OR5AP2, OR5I1, OR5K3, OR6X1, OR7D4, OR9Q2, OSBPL1A, OTOF, OTOG, OTOP1, OTUD3, OTUD7A, OVCH2, OXNAD1, P4HA3, PABPC3, PACC1, PAGR1, PAK1, PAK6, PALD1, PAMR1, PARD6G, PARP14, PARVG, PASK, PATL1, PAWR, PAX2, PAX5, PBX4, PCBP2, PCDH1, PCDH15, PCDH19, PCDH7, PCDHA1, PCDHA12, PCDHA4, PCDHAC2, PCDHB10, PCDHB2, PCDHB3, PCDHB4, PCDHB7, PCDHGA10, PCDHGA11, PCDHGA12, PCDHGA3, PCDHGA6, PCDHGA7, PCDHGB2, PCF11, PCIF1, PCNT, PCNX1, PCNX2, PCNX3, PCSK4, PDE11A, PDE3A, PDE4B, PDIA5, PDZD2, PDZD4, PDZD7, PDZD8, PELP1, PFAS, PHACTR1, PHF1, PHF2, PHLDA2, PHLDB1, PHLDB3, PHLPP2, PHOX2B, PI16, PIEZO1, PIEZO2, PIGY, PIK3C2B, PIK3R2, PIK3R6, PIM1, PIP4K2C, PIP5K1C, PITPNM1, PITPNM2, PITPNM3, PITRM1, PIWIL2, PKD1, PKD1L1, PKD2L2, PKHD1, PKN1, PKNOX2, PLA2G4F, PLAC9, PLCG2, PLCL1, PLD3, PLEC, PLEKHA5, PLEKHA7, PLEKHG3, PLEKHG5, PLEKHG6, PLEKHG7, PLG, PLIN4, PLK3, PLPP1, PLPPR3, PLVAP, PLXNA2, PLXNB3, PLXNC1, PM20D1, PMEL, PML, PMM1, PNN, PODNL1, POLA2, POLD1, POLG, POLR1G, POLR2A, POLRMT, POMT1, PON3, POT1, POU2F1, POU2F3, POU5F1, PPFIA4, PPL, PPM1H, PPM1N, PPP1R12A, PPP1R12B, PPP1R15B, PPP2R3C, PPP2R5D, PRAM1, PRB1, PRB2, PRDM2, PRDX1, PREPL, PRG4, PRKAB1, PRKACG, PRKCE, PRKDC, PROSER1, PRPF38B, PRPSAP1, PRR14L, PRR36, PRR7, PRRG1, PRRT2, PRSS36, PRSS53, PRUNE2, PSD3, PSG6, PSG8, PSG9, PSME3, PTGDS, PTGIS, PTGR3, PTK2, PTK2B, PTPN13, PTPN14, PTPN5, PTPN6, PTPN7, PTPRB, PTPRG, PTPRM, PTPRS, PTX4, PUDP, PWWP2B, PXDN, PYDC1, QDPR, QRFPR, QRICH2, R3HCC1, RAB11FIP5, RAB34, RAB37, RAB38, RAB3GAP2, RABEPK, RABGAP1, RAC3, RAD51AP2, RAD9A, RAET1G, RAI1, RAI14, RALGAPB, RALGDS, RAMP3, RAPGEF4, RAPGEFL1, RASA3, RASAL2, RAX, RBBP8, RBM27, RBM33, RBM45, RBM6, RBMX, RBMXL2, RBMXL3, RCSD1, RD3, RDH13, REC8, RECQL5, REL, RELCH, RERE, REV3L, RFPL4A, RFTN2, RFWD3, RFX6, RGS12, RGS9, RHOBTB1, RIMBP2, RIN2, RIN3, RIOX2, RIPOR1, RLF, RLIG1, RLN2, RMC1, RMDN3, RMND1, RNF103, RNF111, RNF148, RNF169, RNMT, RNPEP, ROBO2, ROBO4, ROCK1, ROCK2, ROPN1, RP1, RPA3, RPL10, RPL3, RPP40, RPTOR, RPUSD1, RREB1, RRM2, RSPH4A, RSPRY1, RTEL1, RTKN2, RTP5, RUNX3, RUSC1, RWDD2B, RYR1, RYR3, S1PR4, SAAL1, SAC3D1, SACK1B, SACK1G, SACK1H, SAFB2, SALL4, SAMD4A, SAMD9L, SARM1, SCAF1, SCARF1, SCGB3A2, SCGN, SCN10A, SCN11A, SCN9A, SCRIB, SCYL3, SDK1, SEC24C, SEC31A, SELENOO, SEMA3E, SEMA4D, SEMA5B, SEMA7A, SEPTIN5, SERAC1, SERINC5, SERPINA10, SERPINA6, SERPINB4, SERPINF1, SERTAD4, SETD1A, SETD1B, SETDB2, SETX, SF3A2, SFMBT1, SFT2D2, SGMS1, SGSM1, SGSM2, SH3BP1, SH3BP2, SH3BP5L, SH3RF2, SH3RF3, SHANK1, SHANK2, SHANK3, SHISA8, SHISAL1, SHROOM3, SIAE, SIGLEC12, SIK3, SIN3B, SIPA1L3, SIRPB1, SIVA1, SKAP1, SKIC2, SLAMF1, SLC11A1, SLC12A3, SLC12A4, SLC12A8, SLC14A1, SLC16A11, SLC16A2, SLC16A4, SLC16A8, SLC18A2, SLC1A6, SLC20A1, SLC22A15, SLC23A2, SLC23A3, SLC25A29, SLC25A34, SLC25A42, SLC26A6, SLC27A4, SLC27A6, SLC2A6, SLC30A2, SLC30A3, SLC30A9, SLC34A3, SLC35F5, SLC36A1, SLC38A12, SLC39A14, SLC39A7, SLC3A2, SLC43A2, SLC46A2, SLC4A10, SLC4A8, SLC66A1, SLC6A16, SLC6A17, SLC6A19, SLC6A2, SLC6A3, SLC6A5, SLC6A6, SLC71A2, SLC7A13, SLC7A5, SLC8A1, SLC9A1, SLC9A8, SLC9C1, SLCO1A2, SLIT3, SLITRK2, SLITRK6, SMARCA2, SMC6, SMIM24, SMIM29, SMIM7, SMPD2, SMYD1, SNCB, SNIP1, SNRNP35, SNRPN, SNTG1, SNTG2, SNUPN, SNX27, SOBP, SOS2, SOX10, SOX11, SOX2, SOX30, SOX5, SOX8, SPANXB1, SPATA13, SPATA31D1, SPECC1L, SPEF1, SPEF2, SPEG, SPEM2, SPEN, SPG11, SPINK2, SPINK5, SPON1, SPOUT1, SPRED2, SPSB1, SRC, SREBF1, SRGAP1, SRGAP2, SRPX, SRRM5, SRRT, SSR2, ST7L, ST8SIA6, STAB1, STAMBPL1, STARD10, STARD13, STARD9, STAT2, STAU2, STBD1, STEAP1, STIM2, STK17B, STK24, STK25, STOX2, STPG2, STX12, STXBP1, STXBP5L, STYXL1, SULT6B1, SUN1, SUPT4H1, SV2B, SV2C, SVIL, SYCE1L, SYCP1, SYCP2, SYK, SYNE2, SYNJ2, SYNPO2L, SYT1, SYT10, SYT17, SYT2, SYTL1, TACR3, TAF1B, TAF1C, TAF6, TANC1, TANC2, TAS2R43, TBC1D10A, TBC1D2, TBC1D23, TBC1D2B, TBC1D31, TBC1D9B, TBL1X, TBX19, TBX22, TCF19, TCIM, TDRD6, TECRL, TEKT4, TEKTIP1, TENM3, TENM4, TENT4A, TENT5A, TEP1, TERB1, TET1, TEX15, TEX26, TFAM, TFAP2A, TFPI, TG, TGFA, TGFBR2, THAP4, THAP5, THRSP, TIAM1, TIE1, TIPE1, TIPE3, TJP1, TLE2, TLN1, TLNRD1, TLR1, TLR8, TLR9, TM4SF4, TM6SF1, TM9SF2, TM9SF4, TMBIM4, TMC3, TMCC2, TMEM108, TMEM114, TMEM121B, TMEM132A, TMEM132C, TMEM143, TMEM151A, TMEM164, TMEM177, TMEM184A, TMEM196, TMEM255B, TMEM31, TMEM41A, TMEM50A, TMEM60, TMEM64, TMEM82, TMEM91, TMEM94, TMPRSS11A, TMPRSS11B, TMPRSS6, TMTC1, TMTC3, TMUB2, TMX2, TNC, TNFRSF9, TNIK, TNKS, TNKS2, TNRC6C, TNS1, TNS3, TNS4, TOP1MT, TOP3A, TOP3B, TOX2, TP53BP1, TPO, TPR, TPSD1, TPST2, TRA2A, TRAIP, TRAK1, TRANK1, TRAP1, TRAPPC1, TRDN, TREM1, TREML2, TRIL, TRIM14, TRIM33, TRIM41, TRIM54, TRIM59, TRIM66, TRIM9, TRIOBP, TRIP12, TRNT1, TRPA1, TRPM2, TSG101, TSHZ1, TSKU, TSNARE1, TSNAXIP1, TSPAN15, TSPOAP1, TSSK1B, TTBK1, TTC28, TTK, TTLL4, TTLL5, TTN, TUT4, TVP23A, U2AF2, UBA2, UBAP1L, UBOX5, UBR4, UBTD2, UBXN7, UCHL5, UCN3, UFC1, UGGT2, UGT1A3, UNC13C, UNC45A, UNC80, UNC93B1, UNKL, UPF1, UPF3A, UPF3B, URB1, USF3, USH1C, USP24, USP35, USP36, USP42, USP47, USP48, USP53, USP54, USP9Y, UTRN, UVSSA, VAMP4, VAV1, VPS13A, VPS13C, VPS33A, VPS37B, VPS50, VRK2, VRK3, VRTN, WAPL, WASL, WBP11, WDFY4, WDR18, WDR24, WDR25, WDR27, WDR36, WDR41, WDR55, WDR72, WDR91, WDTC1, WFIKKN1, WFS1, WIPF2, WIZ, WNT16, WNT6, WNT7B, WRAP53, WRN, WSCD1, WT1, WWC2, WWOX, XKR6, XKRX, XPO4, XPO5, XPR1, XYLT1, XYLT2, YAF2, YEATS2, YME1L1, ZAN, ZAP70, ZAR1L, ZBTB11, ZBTB21, ZBTB22, ZBTB25, ZBTB33, ZBTB35, ZBTB45, ZC3H4, ZC3H7B, ZC3HAV1, ZCCHC14, ZDBF2, ZDHHC1, ZDHHC12, ZDHHC18, ZFC3H1, ZFHX3, ZFR, ZFYVE28, ZMYM2, ZMYM6, ZMYND15, ZNF107, ZNF16, ZNF197, ZNF208, ZNF211, ZNF219, ZNF227, ZNF229, ZNF235, ZNF254, ZNF263, ZNF274, ZNF275, ZNF280B, ZNF280D, ZNF284, ZNF300, ZNF337, ZNF347, ZNF354A, ZNF365, ZNF394, ZNF407, ZNF410, ZNF416, ZNF418, ZNF429, ZNF441, ZNF442, ZNF446, ZNF451, ZNF469, ZNF486, ZNF497, ZNF517, ZNF532, ZNF534, ZNF536, ZNF544, ZNF564, ZNF567, ZNF578, ZNF597, ZNF605, ZNF607, ZNF613, ZNF615, ZNF638, ZNF644, ZNF646, ZNF648, ZNF7, ZNF707, ZNF717, ZNF764, ZNF766, ZNF776, ZNF777, ZNF780A, ZNF786, ZNF827, ZNF829, ZNF836, ZNF845, ZNF85, ZNF850, ZNF853, ZRSR2, ZSCAN5B, ZSWIM8, ZSWIM9
Column: 13073_2019_654_MOESM2_ESM.xlsx-LIM1215_tsv-gene_name

Genes (650): ABCA9, ABCC1, ABCC2, ABCC4, ABCG8, ABI3BP, ACIN1, ACSM2B, ACTN3, ACTR5, ACTR8, ADAMTS15, ADAMTS16, ADAMTS7, ADAP1, ADCY10, ADGRB2, AFAP1L2, AFF3, AK2, AKAP6, ALDOC, ALG1L2, ANK3, ANKEF1, ANKRD1, ANKRD2, ANKRD26, ANKRD34B, ANKRD55, ANKRD63, ANKS1A, ANKS1B, ANKZF1, ANO7, ANO9, AOX1, AP4E1, APC, ARFGEF1, ARHGAP17, ARHGEF15, ARHGEF4, ARMC5, ARRDC1, ASB10, ASPG, ASPH, ATAD2, ATF6B, ATL1, ATP7A, AUP1, AVPR1B, BASP1, BLM, BMPR2, BNIP3, BOP1, BTBD2, BTG1, C14orf39, C1orf116, C20orf141, C2orf42, C3orf38, C9orf43, CACNA1A, CACNA1B, CACNA1I, CACNA1S, CAMK2G, CAST, CATSPERB, CATSPERT, CCDC106, CCDC141, CCDC150, CCDC166, CCDC59, CCT7, CD14, CDC37, CDCP2, CDH19, CDHR1, CDK20, CDKL4, CECR2, CEL, CELF4, CEP112, CERS1, CFAP45, CFAP57, CFAP65, CFHR5, CGNL1, CHAD, CHAF1B, CHRNA4, CHRNA5, CHRNB4, CIMAP1A, CLCNKA, CLEC12B, CLEC14A, CLIP4, CLVS1, CNBD1, CNGB3, CNKSR3, CNNM4, CNOT10, COG6, COL14A1, COL4A1, COPS3, COPS4, CPA6, CPAMD8, CPD, CPSF1, CPXM1, CR1, CRACR2B, CRB1, CREBBP, CRH, CSPP1, CUZD1, CXCL6, CYP1B1, CYP2W1, CYP4Z1, DCAF8, DEAF1, DENND6B, DHDH, DHRS2, DIP2C, DISP2, DIXDC1, DLC1, DLGAP3, DLK1, DMBT1, DNAH5, DNAH8, DNAJA4, DNAJB12, DNMT3A, DOP1B, DPEP3, DPH2, DPPA5, DSCAML1, DST, DYNC2H1, DZIP1, ECPAS, EEF2K, EFCC1, EFNA1, EIF6, ELFN1, EML5, ENPP2, EPC1, EPHA5, EPHX2, EPPK1, ERCC4, ERCC6, ERICH6, ERP44, ESF1, FAM131C, FAM135A, FAM171B, FAM184A, FASTKD2, FBLN1, FCGRT, FCRL1, FGD6, FHDC1, FHIP1A, FILIP1, FKBP5, FLACC1, FLG, FLNA, FLRT1, FLT3, FLT4, FMN2, FN3K, FOSL2, FRYL, GAL3ST2, GALNS, GCC2, GHRHR, GINS2, GJA3, GJD4, GLI3, GNAI3, GPAA1, GPATCH8, GPRC5A, GRIA2, GSDMC, GTF2E2, GUCY2D, H1-6, H3C1, HABP4, HCFC1, HCRT, HEATR1, HEATR4, HERPUD1, HHIPL2, HLA-A, HLA-C, HMCN2, HSF4, HSPG2, HUNK, HYDIN, IFNAR2, IFRD1, IFT140, IGDCC4, IGF2BP1, IGFBP2, IGSF1, IL25, IL4I1, INCENP, INSM1, INTS6L, INTS9, IPO4, IPO5, IPO9, IRF2, ISLR, ISM2, ITGA8, ITGB4, ITM2A, IVL, JAKMIP2, JCAD, JCHAIN, JMJD7-PLA2G4B, JPH1, KAT6B, KCNH7, KCNJ12, KCNJ18, KCNJ3, KCNK4, KCP, KCTD7, KDM4B, KDM6B, KIF1A, KIF4A, KIF6, KIR2DL1, KIR2DL4, KLHL26, KLHL6, KLK5, KMT2D, KPNA6, KPRP, KRAS, KRTAP10-11, L1TD1, LAMA1, LAMP5, LAP3, LARGE1, LATS2, LENG9, LEPR, LILRA4, LILRB5, LOXL1, LPA, LPCAT2, LRIG3, LRRC24, LRRC3C, LRRC41, LRRIQ4, MAF, MAGEE2, MAP2K1, MAP3K19, MAT1A, MBOAT2, MC1R, MCC, MCEMP1, MCFD2, MDC1, MDN1, MEA1, MED24, MEF2C, MEGF10, MEOX1, MESP2, MFN1, MFSD11, MIDN, MINAR1, MINDY2, MIPEP, MIPOL1, MISP, MMP16, MPHOSPH8, MPND, MROH1, MROH5, MROH9, MRPL15, MRPS14, MRPS22, MTNR1A, MTUS2, MUC3A, MUC6, MUC7, MXRA5, MYBBP1A, MYBL2, MYH9, MYL5, MYO3A, MYO7B, MYORG, MYOT, MYPN, NACC2, NCCRP1, NEK8, NELFB, NFATC1, NFKBIB, NFYA, NGEF, NHSL3, NIPBL, NISCH, NLRP11, NLRP8, NLRP9, NME1, NOP53, NOP9, NOS1, NPAP1, NR2F2, NRDE2, NRIP1, NRXN3, NT5C3B, NUAK1, NUCLEOLIN, NUP98, OGDH, OR1I1, OR2AK2, OR2B11, OR4A47, OR51E1, OR51E2, OR5K1, OR5P3, OR7A17, OR7E24, OR8G5, OR8S1, OSBPL3, OSBPL7, OVCH2, OVGP1, OXA1L, PACSIN2, PAN2, PAX9, PCCB, PCDHA13, PCDHA9, PCDHB3, PCDHB9, PCDHGA10, PCDHGB5, PCNT, PCSK5, PCSK6, PDCD1, PDCD5, PDE1B, PEX7, PFAS, PHF3, PIP5K1B, PKD1, PKDREJ, PKHD1, PLA2G4A, PLB1, PLIN1, PLN, PLOD1, PLS1, PLVAP, POLM, POLR1E, POLR3A, POM121C, POU6F2, PPP1R10, PPP1R3A, PPP3CA, PPP6R1, PPRC1, PRDM15, PRELP, PREX2, PRG4, PRKAA1, PRKACB, PROSER2, PRP4K, PRR3, PRR30, PRTG, PRUNE2, PSD, PSMD2, PSTK, PTPRJ, PTPRO, PUM3, PXDNL, QNG1, RAB32, RABL6, RALGAPA2, RAPGEF1, RB1, RBM10, RBM11, RCCD1, RCN1, RCN3, REM1, REV3L, RFX6, RGPD3, RGS11, RGS9, RHOJ, RIC3, RIMS1, RIN1, RIOK3, RIPOR1, RLBP1, RMP64, RNASEH2A, RNF216, RPS6KC1, RPTOR, RUNX1T1, RYR1, RYR3, S100A13, SART1, SCN2A, SCRIB, SCUBE1, SDR16C5, SEC14L5, SEC24D, SEC31A, SEMA3A, SEMA3D, SEMA4A, SERINC2, SERPINA1, SERPINA10, SERPINF2, SFN, SH3BP2, SH3RF1, SH3TC2, SHANK1, SHARPIN, SHISAL1, SI, SIRPB1, SIT1, SIVA1, SLC22A3, SLC26A9, SLC30A10, SLC38A12, SLC38A3, SLC39A11, SLC45A1, SLC8A2, SLC9A5, SLCO1B3, SLFN5, SLITRK5, SNED1, SOHLH1, SORL1, SPACA7, SPATA4, SPEG, SPTAN1, SPTY2D1, SQOR, SSTR4, ST6GALNAC1, ST8SIA6, STARD9, SULT1B1, SUSD2, SYNCRIP, SYT15, TAAR6, TAF1, TAF1C, TANC1, TAS2R20, TCTN1, TDRD1, TECTA, TEKT1, TG, THAP8, THBS1, THNSL2, TIE1, TLCD2, TLR1, TMEM101, TMEM132C, TMEM132D, TMEM138, TMEM221, TMEM229A, TMEM244, TMEM25, TMEM88, TMPRSS11F, TMPRSS15, TMPRSS3, TNFRSF10D, TNFRSF21, TNFSF11, TNK1, TNKS2, TNRC6B, TNRC6C, TNXB, TOGARAM2, TRANK1, TRIM6-TRIM34, TRIM60, TRMT1, TRMT13, TRO, TRPC4AP, TRUB2, TSC2, TSHZ1, TTC23L, TULP1, TUSC1, TXN2, UBE3B, UGGT1, UGGT2, UNC13B, USH1C, USO1, USP19, VASN, VEPH1, VEZF1, VIPAS39, VIRMA, VPS16, VRK2, WDCP, WDFY3, WDFY4, WDR19, WDR81, WEE1, WWOX, XKR6, XPNPEP2, XRN1, YBEY, YLPM1, ZBTB49, ZC3H4, ZFHX2, ZFYVE16, ZIM2, ZMYM5, ZMYND12, ZNF197, ZNF326, ZNF345, ZNF354B, ZNF398, ZNF461, ZNF469, ZNF474, ZNF512B, ZNF552, ZNF567, ZNF573, ZNF585B, ZNF607, ZNF644, ZNF728, ZNF761, ZNF772, ZNF831, ZNF879, ZNF92, ZNF99, ZRANB3
Column: 13073_2019_654_MOESM2_ESM.xlsx-LIM2099_tsv-gene_name

Paper: PMC6599263 (part 8 of 14)
